Paper: PMC9681662
Gene lists read by software from the paper's tables and supplementary files (Rummagene). Names were converted to human gene symbols, whatever the organism studied; row order is not kept.

Column: mmc4.pdf-20-0; mmc1.pdf-0-0
Caption: Document S2. Article plus supplemental information
Genes (6): AURKB, CCNB1, CDK1, E2F3, PLK1, RB1

Column: mmc3.xlsx-Sup_table_2-Unnamed_2
Caption: 0.05 proteins in the PCAT19 pull-down versus scramble control pull-down (Figures 3A and 3B; **Table S2**)  Table S2. Mass spectrometry data to identify PCAT19 interaction partners, related to Figure 3
Genes (1747): AATF, ABCD3, ABCE1, ABCF1, ABCF2, ABHD12, ABI1, ABI2, ABT1, ACACA, ACIN1, ACLY, ACOT9, ACSL3, ACSL4, ACTB, ACTG1, ACTL6A, ACTN1, ACTN4, ACTR3, ACTR5, ACTR8, ADAM9, ADAMTS4, ADAR, ADNP, AEBP1, AFF4, AFG3L2, AGAP3, AGK, AGPAT5, AGPS, AGRN, AHCTF1, AHNAK, AHNAK2, AIFM1, AIMP1, AIMP2, AKAP12, AKAP13, AKAP17A, AKAP9, ALDH3A2, ALDOA, ALMS1, ALYREF, ANKRD11, ANKRD17, ANO10, ANO2, ANO6, ANXA1, ANXA11, ANXA5, ANXA6, ANXA7, AP2A1, AP2A2, AP2B1, AP2M1, AP2S1, AP3B1, AP3D1, AP3S1, APOOL, APP, ARCN1, ARG1, ARGLU1, ARHGAP18, ARHGEF10, ARHGEF15, ARHGEF2, ARID1A, ARID2, ARL6IP4, ARL6IP5, ARMCX1, ARMCX2, ARMCX3, ARPC1B, ARVCF, ASCC2, ASPH, ATAD3A, ATAD3B, ATF6, ATF6B, ATP13A1, ATP2A2, ATP2B4, ATP5F1A, ATP5F1B, ATP5F1C, ATP5F1D, ATP5ME, ATP5MF, ATP5MG, ATP5MK, ATP5PB, ATP5PD, ATP5PF, ATP5PO, ATXN2, ATXN2L, AURKAIP1, AURKB, AZGP1, B3GALT6, B3GAT3, B4GALT7, BAG1, BAG3, BANF1, BAZ1A, BAZ1B, BAZ2A, BBC3, BCAP29, BCAP31, BCAS2, BCLAF1, BET1L, BIRC5, BLM, BMS1, BMX, BNIP1, BOP1, BPTF, BRD7, BRD9, BRIX1, BRK1, BTBD7, BTF3, BUB3, BUD13, BUD23, BYSL, BZW1, BZW2, C11orf98, C12orf43, C19orf25, C1orf35, CAAP1, CACTIN, CACYBP, CAD, CALD1, CALU, CANX, CAPN2, CAPRIN1, CAPZA1, CAPZA2, CAPZB, CARD19, CARM1, CARS1, CASP14, CASP4, CAV1, CAV2, CAVIN1, CAVIN2, CAVIN3, CCAR1, CCAR2, CCDC12, CCDC137, CCDC47, CCDC59, CCDC86, CCN1, CCNK, CCPG1, CCT3, CCT4, CD2BP2, CD59, CD93, CDC42, CDC42BPA, CDC42BPB, CDC5L, CDC73, CDCA8, CDCP1, CDH5, CDK12, CDK13, CDK2AP1, CDK5, CDK5RAP3, CDK9, CDKAL1, CEBPZ, CENPV, CEP131, CEP170, CEP68, CEPT1, CERK, CERS2, CFAP99, CFL1, CHCHD3, CHD1, CHD2, CHD3, CHD4, CHD6, CHERP, CHLSN, CHMP4B, CHPF2, CHST14, CHTOP, CKAP4, CKAP5, CLASP2, CLCN7, CLIC1, CLINT1, CLK2, CLK3, CLPTM1L, CLTA, CLTC, CMAS, CMSS1, CNN2, CNOT1, CNOT12, CNP, COIL, COL13A1, COL18A1, COL4A1, COL4A2, COL5A1, COL5A2, COLEC12, COLGALT1, COPA, COPB1, COPB2, COPE, COPG1, CORO1C, COX20, COX5A, COX6C, COXFA4, CPNE1, CPSF1, CPSF2, CPSF6, CPSF7, CPT1A, CREB1, CREG1, CRIP2, CRNKL1, CROCC, CRTAP, CSDE1, CSNK1A1, CSNK2A2, CSRP1, CSTB, CSTF1, CSTF2, CTBP2, CTCF, CTNNA1, CTNNB1, CTNND1, CTR9, CTSB, CTSC, CUL1, CUX1, CWC25, CXCR4, CXXC1, CYB5B, CYC1, DAAM1, DAB2, DARS1, DAXX, DAZAP1, DBN1, DCAF13, DCD, DCTN1, DCTN2, DDB1, DDOST, DDRGK1, DDX1, DDX10, DDX17, DDX18, DDX20, DDX21, DDX23, DDX24, DDX27, DDX28, DDX31, DDX3X, DDX3Y, DDX41, DDX42, DDX46, DDX47, DDX5, DDX50, DDX51, DDX52, DDX54, DDX55, DDX56, DDX6, DEK, DENND3, DGAT1, DHCR7, DHRS7B, DHX15, DHX16, DHX30, DHX37, DHX38, DHX8, DHX9, DIMT1, DIPK2A, DKC1, DLAT, DLG1, DMAP1, DNAJA1, DNAJA2, DNAJA3, DNAJB11, DNAJB12, DNAJB14, DNAJB6, DNAJC1, DNAJC10, DNAJC11, DNAJC13, DNAJC14, DNAJC15, DNAJC19, DNAJC3, DNAJC9, DNTTIP1, DNTTIP2, DOCK10, DOCK6, DPF2, DPF3, DPM1, DPY30, DPYSL2, DPYSL3, DRG1, DSC1, DSG1, DSP, DUSP11, DYNC1H1, DYNC1I2, DYNC1LI1, DYNC1LI2, DYNLL1, DYSF, EBNA1BP2, EDC4, EDF1, EEF1B2, EEF1D, EEF1G, EEF2, EFHD2, EFTUD2, EHD2, EHD4, EI24, EIF2B2, EIF2B4, EIF2S1, EIF2S2, EIF3A, EIF3B, EIF3D, EIF3E, EIF3F, EIF3G, EIF3H, EIF3I, EIF3K, EIF3L, EIF3M, EIF4A3, EIF4B, EIF4E, EIF4E2, EIF4G1, EIF4G2, EIF4H, EIF5B, EIF6, ELAVL1, ELOA, ELOB, ELOVL1, ELOVL5, EMC1, EMC10, EMC2, EMC3, EMC6, EMC7, EMC8, EMD, ENDOD1, ENO1, EP400, EPB41, EPB41L1, EPB41L2, EPB41L3, EPB41L5, EPHA2, EPRS1, ERCC3, ERCC6, ERG, ERH, ERI1, ERLIN1, ERP29, ESF1, ESYT1, ESYT2, EWSR1, EXD2, EXOC1, EXOC2, EXOC3, EXOC4, EXOC6B, EXOC7, EXOG, EXOSC1, EXOSC10, EXOSC2, EXOSC3, EXOSC4, EXOSC5, EXOSC6, EXOSC7, EXOSC8, EXOSC9, EZR, FADS2, FAM111A, FAM120A, FAR1, FAR2, FARP1, FARSA, FASN, FAU, FBH1, FBL, FBLL1, FBXO28, FCF1, FEN1, FERMT3, FGD5, FIP1L1, FKBP11, FKBP8, FLII, FLNA, FLNB, FLNC, FMNL2, FMNL3, FMR1, FN1, FNBP4, FNDC3B, FOSL1, FRG1, FRMD5, FTSJ3, FUBP1, FUBP3, FUS, FUT8, FXR1, FXR2, FYTTD1, FZD6, G3BP1, G3BP2, GAA, GADD45GIP1, GAK, GALNT2, GANAB, GAPDH, GAR1, GASK1B, GATAD2A, GATAD2B, GBF1, GDF15, GEMIN2, GEMIN5, GIGYF2, GIMAP4, GIMAP8, GIT1, GJA1, GLCE, GLG1, GLYR1, GNA12, GNB1, GNB2, GNL2, GNL3, GNL3L, GOLGA2, GOLGA3, GOLGB1, GOLIM4, GOLM1, GOSR1, GOSR2, GPATCH4, GPX8, GTF2E1, GTF2E2, GTF2F1, GTF2F2, GTF2H4, GTF2H5, GTF2I, GTF3C1, GTF3C2, GTF3C3, GTF3C4, GTF3C5, GTPBP10, GTPBP4, GZF1, H1-0, H1-1, H1-10, H1-2, H1-3, H1-4, H1-5, H3-7, H3C1, H3C15, H4C1, HACD3, HACL2, HADHA, HADHB, HAUS5, HAX1, HCFC1, HDGFL2, HDLBP, HELLS, HGS, HHIP, HIGD1A, HLTF, HMGA1, HMGA2, HMGXB4, HMOX1, HMOX2, HNRNPA0, HNRNPA2B1, HNRNPA3, HNRNPAB, HNRNPC, HNRNPD, HNRNPDL, HNRNPF, HNRNPH1, HNRNPH3, HNRNPK, HNRNPL, HNRNPM, HNRNPR, HNRNPU, HNRNPUL1, HP1BP3, HPSE, HRAS, HS2ST1, HSD17B10, HSD17B12, HSD17B4, HSP90AA1, HSP90AB1, HSP90B1, HSPA2, HSPA5, HSPA8, HSPA9, HSPB1, HSPD1, HSPG2, HSPH1, HTATSF1, HUWE1, HYAL2, HYOU1, HYPK, IARS1, IDH2, IFI16, IGF2BP1, IGF2BP2, IGF2BP3, IK, IKBIP, ILF2, ILF3, IMMT, IMP3, IMP4, INF2, ING1, ING3, INO80, INO80C, INTS3, IPO7, IQGAP1, IQGAP2, ISG20L2, ISY1, ITGB1, ITPR2, ITPR3, ITPRID2, IWS1, JAK1, JUN, JUP, KANSL1, KANSL2, KANSL3, KARS1, KDM5A, KHDRBS1, KHSRP, KIAA2013, KIDINS220, KIF2A, KIF5B, KIFC1, KLB, KLC1, KLHL42, KMT2A, KNOP1, KPNA2, KPNB1, KPRP, KRAS, KRI1, KRR1, KTN1, LACTB, LAMA4, LAMA5, LAMB1, LAMC1, LARP1, LARP4, LARP4B, LARP7, LARS1, LAS1L, LASP1, LBR, LEMD2, LEMD3, LENG8, LEO1, LETM1, LGALS1, LGALS7, LIG3, LIN7C, LLPH, LMAN1, LMF2, LMNA, LMNB1, LMNB2, LOXL2, LPCAT4, LPGAT1, LRP10, LRPPRC, LRRC47, LRRC59, LRRC8A, LRRC8E, LSG1, LSM14B, LSM3, LSM5, LSM8, LSS, LTBP2, LTF, LTN1, LUC7L, LUC7L2, LUC7L3, LUZP1, LYAR, LYRM4, LYZ, MACF1, MACO1, MACROH2A1, MAFF, MAGED2, MAGT1, MAK16, MANEA, MAP1A, MAP1B, MAP1S, MAP4, MAP4K4, MAP7D1, MAPKAP1, MAPRE1, MARCKS, MATR3, MBD2, MBNL1, MBOAT7, MCAM, MCCC1, MCCC2, MCM3AP, MCM4, MCM5, MCM7, MCRIP1, MCRS1, MDN1, MEAF6, MED10, MED11, MED14, MED15, MED17, MED19, MED21, MED22, MED24, MED26, MED27, MED30, MED4, MED6, MED7, MED8, MEPCE, MFF, MGAT1, MGST2, MIA3, MICAL2, MICU1, MICU2, MIDEAS, MKI67, MLEC, MMGT1, MMP1, MMRN1, MMRN2, MND1, MOGS, MORF4L1, MORF4L2, MOV10, MPHOSPH10, MPHOSPH6, MPHOSPH8, MPRIP, MRGBP, MRM3, MRPL11, MRPL14, MRPL15, MRPL16, MRPL17, MRPL19, MRPL22, MRPL23, MRPL28, MRPL33, MRPL34, MRPL40, MRPL41, MRPL46, MRPL47, MRPL48, MRPL50, MRPL54, MRPL55, MRPL57, MRPS12, MRPS14, MRPS18B, MRPS21, MRPS22, MRPS23, MRPS26, MRPS28, MRPS33, MRPS34, MRPS35, MRPS5, MRPS7, MRPS9, MSH6, MSN, MTA3, MTCH1, MTCL2, MTDH, MTG1, MTPAP, MTREX, MVP, MYBBP1A, MYBPC1, MYCBP2, MYCT1, MYH10, MYH14, MYH9, MYL6, MYO15A, MYO1B, MYO1C, MYO1D, MYO1E, MYO5A, MYO6, MYOF, NAA15, NACA, NACC1, NAP1L1, NARS1, NAT10, NAT14, NBAS, NCBP2AS2, NCKAP1, NCLN, NDUFA10, NDUFA12, NDUFA13, NDUFA2, NDUFA5, NDUFA6, NDUFA7, NDUFA8, NDUFA9, NDUFB10, NDUFB4, NDUFB6, NDUFS1, NDUFS2, NDUFS3, NDUFS4, NDUFS5, NDUFS6, NDUFS7, NDUFS8, NDUFV1, NDUFV2, NEMF, NES, NF2, NFKBIL1, NFRKB, NFXL1, NGDN, NHP2, NIFK, NIPSNAP1, NIPSNAP2, NKAP, NKAPD1, NKTR, NLRP1, NMT1, NOC2L, NOC3L, NOC4L, NOL10, NOL12, NOL6, NOL7, NOL8, NOL9, NOLC1, NOM1, NONO, NOP10, NOP14, NOP16, NOP2, NOP53, NOP56, NOP58, NOP9, NOS3, NOTCH1, NPAT, NPM1, NPM3, NSA2, NSD2, NSMCE3, NSMCE4A, NT5E, NUCB1, NUCLEOLIN, NUDC, NUDT21, NUFIP2, NUMA1, NUMB, NUP133, NUP153, NUP50, NUP98, NUS1, NUSAP1, OBI1, OGFOD3, OLA1, OSBPL3, OSBPL5, OSBPL8, OXA1L, P4HA1, P4HA2, P4HB, PABPC1, PABPC4, PABPN1, PACSIN2, PAF1, PAK1IP1, PALM2AKAP2, PAPSS2, PARP1, PARP2, PBRM1, PBXIP1, PC, PCBP1, PCCA, PCCB, PCDH1, PCF11, PCID2, PCM1, PCNT, PDCD11, PDCD6IP, PDIA3, PDIA4, PDIA5, PDIA6, PDLIM1, PDLIM5, PDLIM7, PDS5A, PDS5B, PELP1, PES1, PEX11B, PEX16, PFKP, PFN1, PGAM5, PHB1, PHB2, PHC2, PHF10, PHF2, PHF3, PHF5A, PHF6, PHLPP1, PHRF1, PIEZO1, PINX1, PIP4K2A, PIP4K2B, PIP5K1A, PKD1L1, PKM, PLCB3, PLCD3, PLD1, PLD2, PLEC, PLEKHS1, PLGRKT, PLOD1, PLOD2, PLOD3, PLRG1, PLXND1, PNKD, PNKP, PNN, PNO1, PNPLA6, POGLUT1, POLR1A, POLR1B, POLR1C, POLR1E, POLR1F, POLR1G, POLR1H, POLR2A, POLR2B, POLR2C, POLR2E, POLR2H, POLR2I, POLR2L, POLR3A, POLRMT, POP1, POP4, POP7, PPFIBP1, PPHLN1, PPIA, PPIB, PPIG, PPIL3, PPP1CA, PPP1CC, PPP1R12A, PPP4R4, PQBP1, PRDM2, PRDX1, PRDX4, PREB, PRKAR2A, PRKCA, PRKDC, PRP4K, PRPF19, PRPF3, PRPF31, PRPF38B, PRPF4, PRPF40A, PRPF6, PRPF8, PRR11, PRR12, PRR14L, PRRC2A, PRRC2C, PRSS23, PRSS3, PSIP1, PSMC1, PSMC2, PSMC4, PSMD2, PSPC1, PTBP1, PTCD3, PTDSS1, PTDSS2, PTK2, PTPRB, PTRH1, PTRH2, PTTG1IP, PUF60, PUM1, PUM2, PUM3, PWP1, PWP2, PXDN, PYCR1, PYCR2, PYGB, QKI, QPCTL, RAB10, RAB11FIP5, RAB12, RAB13, RAB14, RAB18, RAB1A, RAB2A, RAB35, RAB7A, RAB8A, RAB8B, RAC2, RACGAP1, RAD21, RAD50, RAE1, RAI14, RALA, RALB, RALY, RAN, RANBP2, RANBP9, RAP1A, RAP1B, RARS1, RASIP1, RAVER1, RBBP4, RBBP6, RBBP7, RBFA, RBM10, RBM14, RBM15, RBM15B, RBM17, RBM19, RBM25, RBM27, RBM28, RBM3, RBM34, RBM39, RBM42, RBM5, RBM8A, RBMS1, RBMS2, RCL1, RCN1, RDX, REEP3, REEP4, RELL1, REPS1, RER1, REXO4, RFC1, RFC2, RFC3, RFC4, RFC5, RHBDF1, RHOA, RHOC, RHOG, RHOJ, RIF1, RING1, RIOX1, RMDN3, RMP64, RNASEH1, RNF2, RNF20, RNF213, RNPS1, RP9, RPA1, RPA2, RPA3, RPF2, RPL10, RPL10A, RPL11, RPL12, RPL13, RPL14, RPL15, RPL18, RPL18A, RPL19, RPL21, RPL22, RPL22L1, RPL23, RPL23A, RPL24, RPL26L1, RPL27, RPL27A, RPL28, RPL29, RPL3, RPL30, RPL31, RPL32, RPL34, RPL35, RPL35A, RPL36, RPL37A, RPL38, RPL4, RPL5, RPL6, RPL7, RPL7A, RPL7L1, RPL8, RPL9, RPLP1, RPLP2, RPN1, RPN2, RPP30, RPP38, RPS11, RPS12, RPS13, RPS14, RPS15, RPS15A, RPS16, RPS17, RPS18, RPS19, RPS19BP1, RPS2, RPS20, RPS21, RPS23, RPS24, RPS25, RPS27, RPS27L, RPS28, RPS29, RPS3, RPS3A, RPS4X, RPS4Y1, RPS5, RPS6, RPS7, RPS8, RPS9, RPSA, RPUSD4, RRBP1, RRP1, RRP12, RRP15, RRP1B, RRP36, RRP7A, RRP8, RRS1, RSBN1, RSBN1L, RSL1D1, RSL24D1, RSU1, RTCB, RTRAF, RUVBL1, RUVBL2, S100A10, S100A11, S100A8, S100A9, S1PR1, SAFB, SAFB2, SAMD1, SAMM50, SAP130, SAP18, SAP30, SAP30BP, SART1, SART3, SBF1, SBNO1, SBSN, SCAF1, SCAF11, SCAMP3, SCCPDH, SCD5, SCFD1, SCFD2, SCO1, SCOC, SCRIB, SDAD1, SEC11A, SEC13, SEC16A, SEC22B, SEC23A, SEC23IP, SEC24C, SEC31A, SEC61A1, SEC61B, SEC61G, SEC62, SEC63, SELENOS, SENP3, SERBP1, SERPINE1, SERPINH1, SF1, SF3A1, SF3A2, SF3A3, SF3B1, SF3B2, SF3B3, SF3B4, SF3B5, SF3B6, SFPQ, SFSWAP, SFXN3, SGF29, SGPL1, SH3BP4, SH3PXD2B, SH3RF2, SHANK3, SHMT2, SIN3A, SINHCAF, SKIC8, SKP1, SLC12A2, SLC16A1, SLC25A1, SLC25A10, SLC25A11, SLC25A12, SLC25A13, SLC25A22, SLC25A24, SLC25A3, SLC25A4, SLC25A5, SLC25A6, SLC27A4, SLC28A1, SLC30A9, SLC35B2, SLC35E1, SLC4A7, SLIRP, SLK, SLMAP, SLTM, SLX9, SMARCA1, SMARCA2, SMARCA4, SMARCA5, SMARCB1, SMARCC1, SMARCC2, SMARCD1, SMARCD2, SMARCE1, SMC1A, SMC2, SMC3, SMC4, SMCHD1, SMU1, SMURF2, SNAP23, SND1, SNIP1, SNRNP200, SNRNP70, SNRPA, SNRPA1, SNRPB2, SNRPD1, SNRPD2, SNRPD3, SNRPE, SNRPF, SNTB2, SNU13, SNW1, SNX9, SOAT1, SON, SP110, SP3, SPARC, SPATS2, SPATS2L, SPCS2, SPEF2, SPG7, SPOUT1, SPTAN1, SPTBN1, SPTLC1, SPTLC2, SQOR, SQSTM1, SRBD1, SREK1, SREK1IP1, SRFBP1, SRP14, SRP19, SRP54, SRP68, SRP72, SRP9, SRPK1, SRPK2, SRPRA, SRPRB, SRRM1, SRRM2, SRRT, SRSF1, SRSF10, SRSF11, SRSF2, SRSF3, SRSF4, SRSF5, SRSF6, SRSF7, SRSF8, SRSF9, SS18, SSB, SSBP1, SSR1, SSR3, SSR4, SSRP1, ST7, STAB1, STAG2, STARD9, STATH, STAU1, STEEP1, STK10, STK11IP, STOM, STRAP, STRN, STT3A, STT3B, STX12, STX18, STX5, STX6, STX7, STX8, STXBP2, SUB1, SUDS3, SUGT1, SUN2, SUPT16H, SUPT20H, SUPT5H, SUPT7L, SURF4, SURF6, SWAP70, SYF2, SYMPK, SYNCRIP, SYNGAP1, SYT11, SYTL4, TADA1, TADA2B, TAF4, TAF5, TAF6, TAGLN2, TAOK2, TARDBP, TBC1D10B, TBL2, TBL3, TCERG1, TCF25, TCHP, TCOF1, TCP1, TDRD5, TECR, TEFM, TENT4B, TERF2, TEX10, TFAM, TFB1M, TFG, TFPI, TFPI2, TGM2, TGM3, THEM6, THOC1, THOC2, THOC3, THOC5, THOC6, THRAP3, TIMM44, TINAGL1, TJP1, TJP2, TKT, TLN1, TMA16, TMC6, TMCC3, TMCO1, TMED10, TMED9, TMEM109, TMEM131, TMEM214, TMEM237, TMEM35A, TMEM41B, TMEM43, TMOD3, TMPO, TMTC3, TMX1, TMX2, TNFRSF10B, TNPO1, TOE1, TOLLIP, TOM1L2, TOMM20, TOMM7, TOMM70, TOP1, TOP2A, TOP2B, TOR1AIP1, TOR4A, TPM1, TPM3, TPM4, TPR, TRA2A, TRA2B, TRAM1, TRAM2, TREX1, TRIM25, TRIM28, TRIOBP, TRIP12, TRMT10C, TSLIG3A, TSLIG3B, TSPYL5, TSR1, TSSC4, TTC13, TTC17, TTF1, TUBB, TUBB3, TUBB4B, TUBB6, TUBB8, TUBGCP2, TUFM, TXLNA, TXN, TXNDC5, U2AF2, U2SURP, UACA, UBA52, UBAP2, UBAP2L, UBE4A, UBN1, UBR4, UBR5, UBTF, UBXN4, UFL1, UFM1, UHRF1, UHRF2, UNC45A, UPF1, UPF2, UQCRC2, UQCRQ, URB1, URI1, USE1, USO1, USP10, USP36, USP39, UTP11, UTP14A, UTP18, UTP20, UTP23, UTP3, UTRN, UXS1, VAMP8, VAPA, VAPB, VARS1, VASP, VCP, VDAC2, VIM, VIRMA, VKORC1, VPS45, VPS51, VRK2, VTI1B, VWF, WASF2, WBP11, WDR12, WDR18, WDR3, WDR36, WDR37, WDR46, WDR5, WFS1, WNT6, WTAP, XRCC1, XRCC5, XRCC6, XRN2, YBX1, YBX3, YES1, YIF1B, YME1L1, YTHDC1, YWHAE, YWHAZ, ZC3H11A, ZC3H13, ZC3H15, ZC3H18, ZC3H4, ZC3H7A, ZC3HAV1, ZCCHC17, ZCCHC3, ZCCHC8, ZFC3H1, ZFPL1, ZFR, ZNF185, ZNF207, ZNF22, ZNF3, ZNF326, ZNF346, ZNF48, ZNF512, ZNF512B, ZNF593, ZNF598, ZNF638, ZNF668, ZNF771, ZNHIT3, ZW10, ZYX
